Source: Rummagene, which extracts columns of genes from supplementary tables. Genes are given as human symbols even where the study used another organism, and not in the table's order.

Genes (10): CHSY3 GALNT7 GLCE HS6ST2 CDH11 GALNT3 HAS2 GALNT1 ITGAV SPOCK3
Column: v1.xml-Table_1-Glycogene

Paper: PMC4015186
